Paper: PMC6724672
Gene lists read by software from the paper's tables and supplementary files (Rummagene). Names were converted to human gene symbols, whatever the organism studied; row order is not kept.

Column: supp_gr.248823.119_Supplemental_Table_S2.xlsx-Alu_sequences-TF_Ensembl_ID; supp_gr.248823.119_Supplemental_Table_S2.xlsx-Alu_sequences-TF_name
Caption: Supplemental Material
Genes (75): PAX8 ZNF622 TBX20 IRX5 ZIC3 RARG ZDHHC15 HOXA6 GCM1 MYOCD RXRG HHEX SOX14 TCF4 NR2F1 SMAD4 ZNF436 GABPA ESRRG ZDHHC9 SPI1 ZDHHC6 NR2F6 NFIA ELF2 HES5 ETS1 TCF3 NR1H4 SNAI1 RFX4 TGIF2LX ZBTB49 THRB ZNF524 NR2F2 ZDHHC12 ERF NFIC ZDHHC7 RXRA TBX22 ZBTB3 TBX5 SP4 NEUROD6 MSC DMTF1 ZDHHC21 ZNF581 NR2C2 MYF6 ESRRB TBX18 ZDHHC22 ELK1 KLF4 RFX2 ALX3 KLF3 ZIC1 SIX6 ZNF710 ZDHHC17 PAX5 NR1I2 ZDHHC11 NFIB HIC2 TCF12 NFIX ZDHHC5 ZNF18 GMEB1 ETV3

Column: supp_gr.248823.119_Supplemental_Table_S2.xlsx-Alphoid_DNA-TF_Ensembl_ID; supp_gr.248823.119_Supplemental_Table_S2.xlsx-Alphoid_DNA-TF_name
Caption: Supplemental Material
Genes (9): ZFY ZNF711 NFIX GMEB1 ELF2 HOXC12 FOXH1 ZNF710 KLF3

Column: supp_gr.248823.119_Supplemental_Table_S5.xlsx-Interaction_results-TF
Caption: Supplemental Material
Genes (22): ZBTB14 MAFG ELK4 ERF HES5 HEY1 KLF4 HEY2 IRX5 KLF3 ETV1 ELF2 GMEB1 PLAG1 THRB HHEX DBX1 SOX14 GABPA KLF2 ELK1 PLAGL1
